Paper: PMC11794804
Source: Rummagene, which extracts columns of genes from supplementary tables. Genes are given as human symbols even where the study used another organism, and not in the table's order.

Column: Data_Sheet_1.pdf-0-Dependent; Data_Sheet_1.pdf-1-Dependent_variables
Genes (6): CRP, ESR1, IL6, MBTPS1, PRB1, TNF
